Paper: PMC2409343
Gene lists read by software from the paper's tables and supplementary files (Rummagene). Names were converted to human gene symbols, whatever the organism studied; row order is not kept.

Column: 1471-2180-8-75.nxml--Peptide
Caption: its binding to extracellular matrix components and its capacity to act as an adhesin [**1**]  Amino acid sequence and pI values of Hlp synthetic peptides. Basic amino acids are in boldp1p2p3p4p5p6p7p8p9p10p11p12p13
Genes (6): EXOSC1 EXOSC8 EXOSC10 EXOSC6 EXOSC2 EXOSC9
